Source: Rummagene, which extracts columns of genes from supplementary tables. Genes are given as human symbols even where the study used another organism, and not in the table's order.

Genes (87): PTPN11 TP53BP1 STAT2 IPO8 FAS TNFRSF1B TRAP1 JAK2 BAG2 SRC NFKBIZ CYCS STAT6 IPO4 BAG1 IKBKE NFKB1 TNFRSF12A BID TNFRSF10B TNFSF4 TP53RK RELB IPO5 BIRC5 IKBIP TP53 TNFRSF19 JAK1 STAT5B PTPN14 CASP6 PCBP2 XIAP TRAF2 ELP1 BAG4 NFKBIA TNFRSF1A CASP4 TYK2 CASP1 CASP8 BAG5 BAG3 MCL1 IPO9 BIRC6 TNFRSF11B IRF9 BAX BIRC2 IKBKB ISG15 BCL2L2 IKBKG NFKB2 BCL2L13 IPO7 CAD PTPN21 RELA TNFRSF21 BAG6 PTPN2 MAVS TNFRSF10A CASP3 PTPN13 CASP2 CASP8AP2 TBK1 TNFRSF10D BCL2L1 IFI6 BIRC3 STAT3 CASP7 STAT5A BAD RAN NFKBIB PTPN1 NFKBIE PTPN12 PTPN9 TP53BP2
Column: 12866_2018_Article_1375.nxml--Entrez_GeneID
Caption: that displayed inconsistent expression profiles between RNA and protein expression as listed in Table **3**  Expressions of genes involved in cellular immune pathways at the RNA and protein levelsFold changeAd2–6 h5966RELARELBNFKB1NFKB2NFKBIANFKBIBNFKBIENFKBIZIKBKBIKBKEIKBKGTBK1IKBIPIKBKAP6772STAT2STAT3STAT5ASTAT5BSTAT6IRF9JAK1JAK2TYK2IPO4IPO5IPO7IPO8IPO9RANPTPN1PTPN2PTPN9PTPN11PTPN12PTPN13PTPN14PTPN21SRCISG15IFI69966TNFSF4TNFRSF11BTNFRSF12ATNFRSF10DTNFRSF10BTNFRSF19TNFRSF1ATNFRSF1BTNFRSF21FASTNFRSF10ATRAF2TRAP1BCL2L1BCL2L13BCL2L2MCL1BAXBIDBADBAG1BAG2BAG3BAG4BAG5BAG6CYCSCASP1CASP2CASP3CASP4CASP6CASP7CASP8CASP8AP2CADTP53TP53BP1TP53BP2TP53RKBIRC2BIRC3BIRC5BIRC6XIAP5688PCBP2MAVS

Paper: PMC6332865
